Paper: PMC12226760
Source: Rummagene, which extracts columns of genes from supplementary tables. Genes are given as human symbols even where the study used another organism, and not in the table's order.

Column: BLOOD_BLD-2024-027244-mmc1.pdf-3-22
Genes (222): SLAMF1, CCL20, SELE, IL2, IL15RA, VSTM1, KITLG, ANXA1, CD200R1, TNFSF15, CD83, FGF23, CCL2, IL7, FURIN, TNFRSF14, CCL17, NAMPT, CXCL11, LAMP3, CCL7, VSNL1, CSF3, IL3RA, CD200, ICOSLG, CCL8, TNFRSF13C, CCL14, TIMP2, CCL1, CD80, C1QA, IKBKG, IL24, CCL5, TNFRSF21, IL13, CCL27, TNFRSF11A, CD40, LAG3, CD70, IL17C, TEK, SELP, IL11, TNFSF10, LGALS9, TGFB3, CXCL16, CSF3R, VEGFC, VEGFD, SCG2, TNFSF4, FLT1, CCL15, THPO, IFNA2, PDGFB, MMP12, CCL28, PGF, PDGFA, IL20, IL2RB, CCL21, IL32, CHI3L1, CXCL10, IL36G, OSMR, IFNG, BMP7, MMP8, IL17RA, IL18BP, AGRP, KNG1, CCL24, IL5RA, CXCL14, TNFRSF11B, IL17A, IL15, IL4R, IL6R, IL33R, SDC1, VEGFA, PTX3, TNFRSF8, CXCL5, HAVCR1, CNTF, CTSS, CCL19, EGF, CXADR, TAFA5, CCL23, IL2RA, ANGPT1, LTA, CXCL13, MICA, TNFSF18, IL1R1, MIF, TREM1, IL18R1, TNFSF13, CCL3, CSF1R, IFNB1, CCL26, CXCL9, CD27, IL10, CTLA4, MDK, CD4, IL9, CSF2, TNFRSF4, CD40LG, GFAP, HGF, CRP, KLRK1, MMP3, IL10RB, CCL13, CX3CL1, TLR3, IL4, PDCD1LG2, ANGPT2, GDF15, CSF2RB, MICB, MMP1, MUC16, WNT7A, IFNL1, BST2, S100A9, NTF3, IL12RB1, CXCL3, TNF, FASLG, IRAK4, CXCL1, TGFB1, CSF1, IL17F, IL34, TNFSF9, IL6, IL36A, IL12B, NGF, IFNW1, TNFRSF18, CCL4, GZMA, IL1R2, IL5, IL17RB, ICAM1, IL17B, LILRB2, IL13RA2, CLEC4A, CD93, TNFSF12, CXCL6, TIMP1, CXCL8, AGER, SPP1, CEACAM5, FLT4, IL1RN, CXCL2, IL16, IL33, CCL11, KDR, IL27, BDNF, FGF21, CD274, PDCD1, CCL22, OSM, NCR1, IL18, TNFRSF17, GDF2, FGF19, IL7R, MPO, CCL25, IL36B, CD46, IL19, IL6ST, TNFSF11, CD276, EPO, LCN2, TNFRSF1B, WNT16, TNFRSF9, MERTK, IL22, CST7, AREG, CCL16

Column: BLOOD_BLD-2024-027244-mmc2.xlsx-Table_S2-Cytokine; BLOOD_BLD-2024-027244-mmc2.xlsx-Table_S4-cytokine; BLOOD_BLD-2024-027244-mmc2.xlsx-Table_S7-cytokine
Genes (244): FURIN, LILRB2, PDCD1LG2, MERTK, NAMPT, SCG2, IL17B, MIF, ANGPT2, CCL2, TNFRSF21, CSF3, GZMA, GDF15, CCL24, CCL3, TNFSF8, TREM2, IL17RB, VEGFA, CCL28, CCL23, TGFB1, CD27, HGF, CNTF, CSF1, IFNB1, CXCL5, IL4R, CSF3R, TAFA5, IL18R1, IL6R, CD46, FLT1, IL19, TNFRSF4, IL32, IL36B, KDR, IFNG, CXCL6, CCL8, CCL7, IKBKG, IL12B, CCL25, CCL1, GDF2, IL1R2, BDNF, IL16, IL11, VCAM1, IRAK4, TNFRSF9, NGF, LIF, LAG3, CXCL8, PDGFA, CCL11, MMP12, IL15, CX3CL1, IL17A, TNFSF14, CCL16, KLRK1, CCL17, CXCL11, NCR1, IL13RA2, IL20, CHI3L1, GZMB, IL17C, IL12RB1, VEGFC, IL2RB, CLEC4A, TNFRSF11A, TNFRSF14, CSF1R, OSM, TIMP1, CSF2, MICB, IL9, SDC1, IL34, SIRPA, CD4, CD3E, IL10, CCL13, SELP, FLT4, TNFSF11, ANXA1, IL10RB, S100A9, IL36G, VSTM1, TNFSF15, IL7R, TREM1, VSNL1, CD274, CCL22, KITLG, FGF19, AGER, CD200R1, TNF, IL4, PTX3, FASLG, LGALS9, TNFSF10, CCL4, IL17F, CALCA, ICOSLG, TNFRSF13C, IL24, CD200, AREG, CRP, TNFSF18, BST2, CTF1, THPO, TNFRSF17, MMP9, CD83, IFNL1, IL2RA, IL13, MMP1, C1QA, TNFRSF8, CTLA4, CCL19, IFNA2, THBS2, AGRP, IL1R1, WNT16, FLT3LG, CCL14, PDGFB, ICAM1, CD70, MMP8, IL7, S100A12, IL27, TNFRSF11B, PDCD1, TNFSF4, CCL27, FGF21, OSMR, IL36A, CST7, CXADR, CXCL3, CD80, FGF2, GFAP, LTA, BMP7, EGF, IL1B, IL33R, CD40, IL2, TNFSF13, TEK, HAVCR1, CCL20, TLR3, IL18BP, CCL26, CD93, IL33, CXCL9, IL15RA, CXCL14, MICA, IL5, CCL15, MDK, TNFSF12, SLAMF1, IL3RA, SELE, TNFSF13B, MMP3, WNT7A, NTF3, KNG1, TIMP2, SPP1, FTH1, EPO, TGFB3, PGF, CD276, IL5RA, GRN, MUC16, TNFRSF1A, IL1RN, CCL21, CXCL1, VEGFD, ANGPT1, CTSS, IL22, IL6, FGF23, CD40LG, CXCL10, CSF2RB, TNFSF9, IL6ST, LAMP3, CXCL12, TNFRSF1B, LCN2, TNFRSF13B, IL17RA, CCL5, IFNW1, TNFRSF18, CEACAM5, CXCL16, MPO, IL18, CXCL2, CXCL13

Column: BLOOD_BLD-2024-027244-mmc2.xlsx-Table_S3-target
Genes (245): KDR, OSMR, CD93, ANXA1, GFAP, CSF2RB, SLAMF1, IL13RA2, IL6ST, CXCL2, ICOSLG, SCG2, IL16, LIF, CXCL9, MICB, TNFRSF4, IL12B, MDK, IL33, TNFSF11, KLRK1, MMP8, IL32, IL2RA, THBS2, CCL3, CSF1, VEGFC, CCL13, IL2RB, IL5RA, KNG1, LGALS9, CLEC4A, CCL14, CXCL10, CCL8, MERTK, TREM1, WNT7A, CSF3R, IFNL1, IL18BP, VSTM1, CCL26, TNFSF4, TNFRSF1B, CRP, CTLA4, TNFSF9, IL11, BDNF, SPP1, CCL23, CHI3L1, FGF2, FGF23, ANGPT1, IL24, IL36A, IFNG, CEACAM5, FLT4, TNFSF13, MUC16, SDC1, IL22, CD3E, NTF3, TNFSF12, TNFSF18, LAMP3, CD40, FGF21, KITLG, CCL1, IL6, IL6R, CCL27, WNT16, IL17RA, CD200, SELE, CCL7, FLT3LG, MPO, PDCD1LG2, FLT1, CTSS, IL7R, CXCL14, TNFSF13B, TNFSF15, TNFRSF21, CALCA, CXCL11, CCL28, TNFRSF8, CD40LG, CCL24, EGF, TNFRSF11B, TAFA5, MIF, FASLG, CCL16, NCR1, ICAM1, MICA, THPO, IL4, LILRB2, LCN2, FURIN, AREG, PTX3, MMP3, IFNW1, FTH1, S100A9, CSF3, SELP, CNTF, CD200R1, CXADR, CCL2, AGER, S100A12, TNFRSF13C, CD4, CST7, MMP1, TGFB3, TNFSF14, CSF1R, CXCL6, IL1R1, IL34, IL5, CXCL12, TNFRSF14, TLR3, IL17C, TIMP1, TNFRSF18, TNFSF10, GZMA, CTF1, TNFRSF1A, EPO, CX3CL1, CD27, IL13, CD276, CCL4, CCL11, CSF2, BST2, IL27, CCL17, SIRPA, IL15RA, PDCD1, CXCL5, VEGFA, MMP12, IL4R, C1QA, IL18R1, HLA-DRA, IL7, IL17RB, IL1B, IL17A, CXCL3, LTA, PGF, CCL15, FGF19, CCL25, CXCL13, CD70, IL33R, IL18, VSNL1, IL10, TNFRSF13B, IRAK4, CD274, CCL20, CXCL16, CCL22, VEGFD, GDF2, IL17B, CD80, CXCL8, ANGPT2, OSM, LAG3, IL9, CCL19, IL1R2, GDF15, TNFRSF11A, NGF, TNFRSF17, IL15, GZMB, IL1RN, CXCL1, TNFSF8, BMP7, TEK, HAVCR1, TNFRSF9, NAMPT, CCL5, CD83, GRN, IL10RB, IL20, PDGFB, IL2, IFNA2, IKBKG, MMP9, TGFB1, TREM2, IL12RB1, CCL21, HGF, AGRP, IL17F, PDGFA, CD46, TNF, IL19, IL36G, VCAM1, IFNB1, IL3RA, IL36B, TIMP2

Column: BLOOD_BLD-2024-027244-mmc2.xlsx-Table_S5-ME1
Genes (87): C1QA, CCL21, TNFSF18, HAVCR1, IL17B, CCL19, CCL3, TNFRSF14, IFNL1, IFNW1, CCL16, GFAP, CX3CL1, TNFRSF4, CXADR, LAG3, CCL14, CXCL10, CD83, IL6ST, CD27, TGFB1, CD80, KLRK1, IL7R, TEK, CTLA4, IL20, PDCD1LG2, AGER, TAFA5, CD40, IL12B, CCL4, FGF21, NGF, IL2, VEGFC, NCR1, CSF1, KITLG, VCAM1, IL1R1, IL18R1, FGF23, TNFRSF9, TNFRSF21, IL27, ICOSLG, FASLG, GZMB, VEGFD, IL15RA, FLT4, TIMP2, CXCL9, CXCL6, TNFRSF18, IL34, GZMA, CSF2RB, IL18BP, MICB, PGF, WNT7A, CD274, IFNA2, CEACAM5, VEGFA, CD276, CD4, IL2RB, SCG2, TNFRSF13C, TLR3, CCL15, IL17C, MUC16, IL19, CD46, IL33, PDCD1, IL36A, GDF15, SLAMF1, LAMP3, TNFRSF8

Column: BLOOD_BLD-2024-027244-mmc2.xlsx-Table_S5-ME2
Genes (59): AGRP, CXCL16, IRAK4, S100A9, TNFSF8, TREM1, CTF1, CCL23, CD93, TNF, TNFSF13B, MMP3, IKBKG, TNFRSF1A, MMP8, LGALS9, IL17RB, GRN, FLT1, CD200R1, NAMPT, MIF, SIRPA, IL6R, IL3RA, ICAM1, CST7, TNFSF15, VSTM1, MMP9, IL16, LCN2, TREM2, IL17RA, CD3E, IL10, IL10RB, CSF3R, IL1B, IL4R, CD70, SELE, TNFSF9, OSM, LILRB2, TNFSF4, SPP1, HGF, TNFRSF1B, MERTK, CSF1R, IL2RA, TNFRSF11A, IL1RN, IL12RB1, IL18, CLEC4A, IL1R2, S100A12

Column: BLOOD_BLD-2024-027244-mmc2.xlsx-Table_S5-ME3
Genes (40): FGF2, IL7, TNFSF10, CCL25, CXCL1, CCL26, CXCL5, CSF2, TNFSF12, CCL2, ANGPT1, MMP12, IFNG, CCL17, CCL28, CCL7, CCL27, CXCL11, TNFSF13, CCL11, CXCL3, BDNF, IFNB1, TNFRSF17, CCL5, PDGFB, IL9, IL5, CXCL2, MMP1, EGF, SELP, CCL22, CD40LG, CCL8, PDGFA, LTA, TNFSF11, CCL13, WNT16

Column: BLOOD_BLD-2024-027244-mmc2.xlsx-Table_S5-ME4
Genes (24): TGFB3, CALCA, TNFSF14, THBS2, CCL20, IL33R, PTX3, IL13RA2, FURIN, IL6, TNFRSF11B, TIMP1, CHI3L1, BST2, AREG, FTH1, SDC1, ANGPT2, THPO, CXCL13, LIF, CRP, IL15, OSMR

Column: BLOOD_BLD-2024-027244-mmc2.xlsx-Table_S5-ME5
Genes (34): TNFRSF13B, CD200, CXCL8, BMP7, IL11, IL4, IL22, CXCL14, EPO, NTF3, IL5RA, IL17A, MPO, CCL24, FLT3LG, ANXA1, IL32, IL36G, CSF3, CNTF, IL24, KDR, MICA, GDF2, IL13, IL36B, MDK, FGF19, CCL1, IL17F, CXCL12, VSNL1, KNG1, CTSS

Column: BLOOD_BLD-2024-027244-mmc2.xlsx-Table_S8-cytokine
Genes (112): TNFRSF11B, CD83, ANGPT1, CD27, CCL5, IL12RB1, CCL21, CCL7, TIMP1, IL6, IL33R, CEACAM5, IL15, IL17RA, TNFRSF1A, CSF1, PDGFA, GZMB, IL18R1, VSNL1, SDC1, CX3CL1, GFAP, CCL19, C1QA, CD40LG, SPP1, TNFSF8, CXCL8, CD274, LGALS9, MMP12, KITLG, IL15RA, CCL27, LILRB2, HAVCR1, TNFRSF1B, CXCL16, AGER, MERTK, IL36G, LAMP3, TNFSF11, CXCL13, TIMP2, NCR1, IL33, TNFRSF9, TNFRSF13C, HGF, PTX3, CCL14, CALCA, TNFSF15, SCG2, VCAM1, IL17C, CSF2, VEGFA, MICB, FLT1, TNFRSF11A, TNFSF10, CD4, TNFRSF14, LAG3, IL10RB, CD93, CD80, FGF21, LCN2, VEGFD, TNFRSF21, IL2RB, CD40, TGFB1, CCL20, AREG, ANGPT2, CD46, IFNL1, CCL28, MMP8, FTH1, ICAM1, CCL17, CRP, IL18BP, TREM1, TNFRSF18, IFNW1, THBS2, BST2, CCL15, CXADR, TAFA5, IL34, CHI3L1, OSMR, TNFSF14, MUC16, TNFSF18, IL36A, VSTM1, FGF23, BDNF, TNF, CD276, TNFRSF4, GDF15, VEGFC

Column: BLOOD_BLD-2024-027244-mmc2.xlsx-Table_S11-Cytokine
Genes (241): IL11, TNFRSF11A, CD93, C1QA, FURIN, IL13RA2, NGF, CSF3, IL27, CXCL8, KNG1, FTH1, CXCL14, FGF19, S100A9, IL34, IL10RB, CCL7, TIMP1, IL4, LILRB2, ANXA1, VEGFC, IL17RA, IL2RA, CD200R1, IL36B, FGF23, TREM1, PTX3, TNFRSF9, CHI3L1, CCL22, CD46, BMP7, CD3E, FLT4, ANGPT1, TNFRSF13B, CXCL6, CSF3R, TNFRSF13C, CXCL5, CALCA, CXCL10, SPP1, SLAMF1, CXCL2, MMP8, FASLG, KLRK1, CD200, IL1B, CCL3, CD70, CCL8, CTSS, IL19, CCL5, PDGFA, BST2, IL36G, IL12RB1, S100A12, IL36A, CCL16, NAMPT, CD40, GZMB, IL3RA, LTA, HAVCR1, LAMP3, CEACAM5, MMP1, CNTF, MMP9, LGALS9, TIMP2, IL22, CD4, IFNL1, IL13, VCAM1, CCL20, IL12B, CXCL1, IFNW1, CCL25, CTF1, TNFSF18, TNFSF15, LCN2, HGF, CD276, MIF, IL4R, CD40LG, IL6, CXADR, AREG, TNFSF4, CCL1, CST7, IL7R, CXCL12, CXCL13, SELP, IL18BP, PDCD1LG2, OSM, IL20, FLT3LG, TNFSF8, IL5RA, CCL23, IFNA2, IL7, ICOSLG, TNFSF12, IL33R, CXCL9, CSF2, CCL11, CXCL3, EGF, IL17B, CCL4, TNFRSF4, CXCL11, TNFRSF1B, FLT1, IL5, TNFSF10, CD27, CCL17, CLEC4A, SCG2, MMP3, CXCL16, NCR1, MICA, CD274, GDF2, TNFRSF8, IRAK4, TNF, TNFSF14, BDNF, IL24, ANGPT2, NTF3, IL1R1, IL10, IL16, LIF, IL18, TNFSF13, TNFRSF17, WNT16, IL18R1, CCL15, THBS2, IL17A, MUC16, CSF1, CCL24, VEGFA, MPO, IL15RA, TNFRSF11B, CCL21, TNFSF9, KDR, CX3CL1, TNFRSF18, CSF1R, IL2, VSNL1, SDC1, CCL13, TEK, OSMR, PDGFB, TGFB1, IL33, MICB, FGF21, CCL19, IL9, IL1R2, CTLA4, PDCD1, THPO, IL17RB, CCL27, AGER, AGRP, VSTM1, CCL28, TNFRSF1A, IL32, FGF2, CCL2, KITLG, CD80, TNFRSF14, IL17C, IKBKG, TLR3, WNT7A, MMP12, CRP, GDF15, IL15, CCL26, IL6R, TREM2, HLA-DRA, IFNG, IL17F, TAFA5, GZMA, IL1RN, CSF2RB, IL6ST, CCL14, MERTK, CD83, SIRPA, EPO, ICAM1, SELE, LAG3, TNFRSF21, GRN, GFAP, TNFSF11, IL2RB, VEGFD, IFNB1

Column: BLOOD_BLD-2024-027244-mmc2.xlsx-Table_S13-Cytokine
Genes (244): IL1RN, IL1B, NCR1, PDGFB, CD276, HGF, CD80, CXCL1, FLT3LG, FURIN, FGF2, IL27, CXCL2, THBS2, CCL2, CSF3, IL17RB, WNT7A, LTA, IL17RA, PGF, IL33, CHI3L1, IL6ST, CD274, CCL23, WNT16, CD93, CD46, CCL16, CCL19, IL16, CXCL10, IL2RA, CXCL9, BMP7, OSM, CSF1, PDGFA, CXADR, CCL13, CXCL12, CXCL11, CCL11, IL1R1, TGFB3, IL18BP, CXCL14, TREM2, CTF1, HAVCR1, CCL5, TNFRSF11B, IL12RB1, CXCL16, IL19, FLT1, TNFRSF21, CST7, VEGFC, S100A12, CTLA4, IL34, CCL24, TNFSF14, SDC1, IL15RA, THPO, CALCA, MICB, IL4R, CCL8, CD200, IRAK4, GZMB, CSF2RB, IL17C, TNFRSF18, TGFB1, IL11, IL36A, ICAM1, EPO, IL1R2, SPP1, TNFSF15, IL36G, TNFRSF1B, TNFRSF4, CEACAM5, TIMP2, CXCL6, NGF, OSMR, GZMA, IL10, CD40, KNG1, CSF2, TNFSF10, IL17B, TAFA5, CXCL8, TIMP1, TREM1, GFAP, MMP3, TNFRSF1A, IL20, LCN2, CTSS, IL5, MUC16, LAG3, IL13RA2, IKBKG, TNFSF4, S100A9, IL32, CCL25, IL6R, EGF, IL2RB, IL18R1, FASLG, LIF, CNTF, IL7, VSTM1, C1QA, IL6, TEK, FTH1, SIRPA, AGER, CX3CL1, TNFSF11, SELE, CCL20, TNF, IFNG, PDCD1LG2, CSF1R, TNFRSF9, IFNL1, CCL1, ANGPT1, IL5RA, CCL17, TNFRSF13B, CCL28, FGF19, ICOSLG, CD40LG, CCL22, VEGFA, LGALS9, FGF23, VSNL1, IL9, SCG2, TLR3, TNFRSF17, CSF3R, ANGPT2, CD200R1, MMP1, IL7R, CD27, CLEC4A, LILRB2, IL10RB, TNFRSF11A, FLT4, TNFSF9, NAMPT, SLAMF1, CCL4, CCL21, CD83, BDNF, MPO, AGRP, NTF3, IL22, FGF21, CXCL5, IL17F, GDF15, IL24, KDR, IL4, IL3RA, CXCL13, SELP, MMP8, CD3E, MICA, TNFRSF14, VEGFD, IL15, AREG, MERTK, TNFRSF8, CXCL3, CCL3, CCL27, TNFSF12, TNFSF13, IL33R, CCL14, IL17A, MMP12, TNFRSF13C, CD70, TSLP, CRP, IL36B, MMP9, PDCD1, GRN, HLA-DRA, LAMP3, KITLG, BST2, TNFSF18, IFNB1, IL12B, ANXA1, IL2, MIF, PTX3, TNFSF8, CCL15, CCL26, CD4, CCL7, VCAM1, IL18, IFNW1, GDF2, IFNA2, KLRK1, IL13

Column: BLOOD_BLD-2024-027244-mmc2.xlsx-Tablle_S14-Unnamed_0
Genes (56): LIF, CSF1R, CXCL6, CCL23, LGALS9, FGF23, OSM, C1QA, AREG, OSMR, FTH1, SDC1, CCL15, TNFRSF1B, IL12RB1, TNFRSF11A, THBS2, SPP1, SELE, CSF3R, CD80, NAMPT, PTX3, CSF1, TNFRSF1A, CHI3L1, IL16, S100A12, TIMP1, BST2, CALCA, GZMB, IL2RA, CCL20, GRN, SLAMF1, IL33R, LCN2, FURIN, TNFRSF8, LILRB2, CXCL13, IL34, IL18BP, CRP, HAVCR1, VCAM1, ANGPT2, HGF, TNF, TREM1, TNFSF14, IL6, IL10, CST7, MICB
